Paper: PMC3179913
Source: Rummagene, which extracts columns of genes from supplementary tables. Genes are given as human symbols even where the study used another organism, and not in the table's order.

Column: v1.xml-Table_IIb-Unnamed_1
Genes (8): KLF14 SLC45A2 ASIP TYR KRT5 MC1R PADI6 RHOU
